Source: Rummagene, which extracts columns of genes from supplementary tables. Genes are given as human symbols even where the study used another organism, and not in the table's order.

Genes (21): B3GAT1 BTLA CCR7 CD14 CD19 CD2 CD226 CD27 CD274 CD28 CD4 CD44 CD5 CD69 CD7 CTLA4 CXCR3 ICOS PDCD1LG2 TIGIT TNFRSF4
Column: jcm-14-00316.nxml-Table_A2-Target

Paper: PMC11766438
